Paper: PMC6080920
Source: Rummagene, which extracts columns of genes from supplementary tables. Genes are given as human symbols even where the study used another organism, and not in the table's order.

Column: JCB_201804042.nxml--Name
Caption: factors hypomethylated in luminal versus basal cells can be found in Tables 2 and **3**  Basal cells: Identified HOMER motifs and corresponding transcription factor namesTP63TP53NF1-halfsiteTEAD4PAX8TCF4AR-halfsiteX-BOX(HTH)TCF7L2NFIBTFAP4RFX5EGR2NFATC1EGR1TEADATOH1RELAPPARGTCF3FOSJUN
Genes (18): TP53 NFIB TCF7L2 JUN TEAD4 EGR2 FOS RFX5 EGR1 PPARG ATOH1 TP63 TCF4 PAX8 TCF3 RELA NFATC1 TFAP4
